Paper: PMC3147232
Source: Rummagene, which extracts columns of genes from supplementary tables. Genes are given as human symbols even where the study used another organism, and not in the table's order.

Column: v1.xml-Table_1-Gene; v1.xml-Table_2-Unnamed_8
Genes (17): PPP1R3B, HNF4A, IL38, BCL7B, PSMG1, IL6R, RGS6, NLRP3, RORA, SALL1, LEPR, ASCL1, CRP, PABPC4, APOC1, HNF1A, GCKR
